Source: Rummagene, which extracts columns of genes from supplementary tables. Genes are given as human symbols even where the study used another organism, and not in the table's order.

Genes (12): MT-CO2, MT-ND4, MT-ND5, MT-ND6, MT-ND4L, NR4A2, MT-ND2, MT-CO3, MT-CO1, MT-ND1, MT-ATP6, MT-ND3
Column: v1.xml-Table_3-Unnamed_5

Paper: PMC12124938
